Gene lists read by software from the paper's tables and supplementary files (Rummagene). Names were converted to human gene symbols, whatever the organism studied; row order is not kept.

Genes (751): AARS1, ABCB6, ABCC11, ABCF1, ABHD11, ABHD12, ACAA2, ACADVL, ACAT1, ACLY, ACO2, ACOX1, ACP1, ACTA1, ACTA2, ACTB, ACTBL2, ACTN1, ACTN4, ACTR1A, ACTR3, ADH5, ADK, ADRM1, AHCY, AHCYL2, AHNAK, AHSA1, AIFM1, AIMP1, AIP, ALDH18A1, ALDH4A1, ALDH6A1, ALDOA, ALDOB, ALDOC, ANP32A, ANP32B, ANXA11, ANXA2, ANXA3, ANXA4, ANXA5, ANXA6, AP1B1, AP1M2, AP3S1, APEH, APEX1, APRT, ARF1, ARF4, ARF6, ARFIP1, ARFIP2, ARHGDIA, ARL2, ARPC2, ARPP19, ASNS, ASS1, ATIC, ATL3, ATP13A1, ATP1A2, ATP2A1, ATP2A2, ATP2B4, ATP5F1A, ATP5F1B, ATP5F1C, ATP5ME, ATP5PF, ATPAF2, ATXN2L, BAG6, BASP1, BCAM, BCAP31, BDH1, BLVRA, BLVRB, BNIP1, BZW1, C1QBP, C1orf122, CACYBP, CALM2, CALR, CALU, CAND1, CANX, CAP1, CAPN1, CAPZB, CARS1, CAST, CCDC191, CCDC32, CCDC6, CCDC70, CCT2, CCT3, CCT4, CCT5, CCT6A, CCT6B, CCT7, CDC42, CDH1, CFL1, CHCHD3, CHGA, CIAO2A, CIB4, CKMT1A, CKMT1B, CLDN3, CLIC1, CLIC3, CLIC4, CLINT1, CLPB, CLTA, CLTC, CNBP, CNDP2, CNOT12, CNPY2, COG1, COG6, COMT, COPA, COPB1, COPB2, COPG1, COPS8, CORO1B, COX5A, COX5B, COX6B1, CPNE3, CRABP2, CS, CSDE1, CTNNA1, CTNND1, CTSA, CTSD, CTTN, CUL3, DARS2, DBI, DCTN1, DCTN2, DCTPP1, DDAH2, DDT, DDX1, DDX3X, DDX6, DECR1, DHCR24, DHODH, DHTKD1, DIABLO, DLD, DLST, DNAAF5, DNAJA2, DNAJB11, DNAJC10, DNPEP, DPP3, DPYSL2, DST, DSTN, DUOX1, DUSP23, DUT, DYNC1H1, DYNC1I2, DYNC1LI1, EARS2, ECHS1, EDARADD, EDEM2, EEA1, EEF1A1, EEF1A2, EEF1B2, EEF1D, EEF1G, EEF2, EFHD1, EIF1, EIF2S2, EIF2S3, EIF3A, EIF3B, EIF3CL, EIF3D, EIF3E, EIF3F, EIF3L, EIF4A1, EIF4A3, EIF4G1, EIF4H, EIF5A, EIF5A2, EIF5AL1, ELAPOR1, ELOB, ELOC, EMC1, EML2, ENO1, ENO2, ENO3, ENOPH1, EPPK1, EPRS1, EPS15L1, ERO1A, ERP29, ERP44, ESD, ESRP1, ETF1, ETFA, ETFB, EZR, FAF2, FARSB, FASN, FBP1, FDXR, FGB, FH, FKBP3, FKBP4, FLNA, FLNB, FLNC, FUBP1, G3BP1, G6PD, GALNT7, GANAB, GAPDH, GART, GCN1, GDI1, GDI2, GFAP, GFPT1, GGCT, GIGYF2, GLB1, GLG1, GLO1, GLUD1, GMPS, GNL1, GNPNAT1, GOLGA2, GOLGA5, GORASP2, GOT2, GPD2, GPI, GPS1, GRPEL1, GSTM3, GSTO1, HACD3, HADH, HADHA, HADHB, HARS1, HDAC1, HDGF, HDLBP, HEATR6, HEXA, HGS, HHIP, HK1, HMGB1, HMOX2, HNRNPA1, HNRNPA2B1, HNRNPAB, HNRNPD, HNRNPF, HNRNPH1, HNRNPK, HNRNPU, HPRT1, HSD17B10, HSD17B4, HSP90AA1, HSP90AB1, HSP90B1, HSPA14, HSPA1A, HSPA1B, HSPA4, HSPA5, HSPA8, HSPA9, HSPB1, HSPD1, HSPE1, HTATIP2, HUWE1, HYOU1, IARS1, IARS2, IDH2, IGSF3, ILF3, IMPDH2, INF2, IPO4, IPO7, IQGAP1, ISG15, ITGB1, ITPK1, JARID2, JUP, KARS1, KHSRP, KIF5C, KIFC1, KLC1, KLHL10, KPNA3, KRT12, KRT13, KRT16, KRT17, KRT18, KRT19, KRT24, KRT75, KRT8, L2HGDH, LAMP1, LANCL1, LAP3, LARS1, LASP1, LCP1, LDHA, LETM1, LGALS1, LGALS3BP, LLGL2, LMAN1, LMAN2, LRPPRC, LTA4H, MACROD1, MAPK1, MAPRE1, MAT2B, MBOAT7, MCCC2, MCM3, MCM4, MCM5, MCM6, MCM7, MCMBP, MDH1, MDH2, MGST1, MIF, MLEC, MOCOS, MRPL43, MRPS23, MSH2, MSH6, MT-CO2, MTHFD1, MTPN, MUC16, MVP, MYDGF, MYH14, MYH9, MYL12B, MYL6, MYL6B, MYO1C, MYOF, NAA16, NACA, NAMPT, NANS, NAP1L1, NAP1L4, NAPA, NARS1, NCAPD2, NCKAP1, NDUFA13, NDUFAF3, NDUFB1, NDUFB9, NDUFS1, NDUFS2, NDUFS3, NHERF1, NIBAN2, NIPSNAP1, NME1, NME1-NME2, NME2, NME3, NPEPPS, NPM1, NQO1, NSF, NSFL1C, NUCB1, NUCLEOLIN, NUDC, NUDT1, NUDT2, NUDT5, NUMA1, OLA1, OPA1, OS9, OSBP, OTUB1, OXCT1, P4HB, PA2G4, PABPC1, PABPN1, PAIP1, PAK2, PAXX, PCBP2, PCK2, PCMT1, PCNA, PDAP1, PDCD6IP, PDIA3, PDIA6, PDLIM1, PDXDC1, PEBP1, PFDN1, PFKP, PFN1, PGD, PGK1, PGRMC2, PHB1, PHGDH, PITPNB, PKLR, PKM, PLCG1, PLEC, PLS3, PML, PMPCB, PNP, POLD1, PPA1, PPIA, PPIAL4C, PPIB, PPIF, PPM1A, PPM1G, PPP1CC, PPP1R7, PPP2R1A, PPP4C, PRAF2, PRDX1, PRDX2, PRDX3, PRDX4, PRDX5, PRDX6, PREP, PREX1, PRIM2, PRKCSH, PRMT1, PRMT5, PRMT6, PRPH, PRPS2, PRPSAP2, PRRC1, PRRC2A, PRRC2C, PSAP, PSMA4, PSMA7, PSMB1, PSMB2, PSMB7, PSMC5, PSMC6, PSMD1, PSMD11, PSMD13, PSMD3, PSMD5, PSMD6, PSMD9, PSME1, PSME2, PTGES3, PTPN1, PYCARD, PYGB, QNG1, RAB10, RAB11A, RAB15, RAB18, RAB1A, RAB1B, RAB2A, RAB35, RAB4B, RAB7A, RABL6, RAC2, RAD23A, RAD23B, RALB, RAN, RANBP1, RANBP2, RANBP6, RAP1B, RCN1, REEP5, RIC8A, RMDN1, RNH1, ROCK2, RPL10A, RPL11, RPL12, RPL13, RPL17, RPL18, RPL21, RPL23, RPL23A, RPL27, RPL3, RPL36, RPL5, RPL6, RPL8, RPL9, RPLP0, RPLP1, RPLP2, RPN1, RPS10, RPS11, RPS12, RPS13, RPS16, RPS18, RPS19, RPS20, RPS24, RPS25, RPS27, RPS27A, RPS28, RPS3, RPS3A, RPS4X, RPS6, RPS8, RPS9, RPSA, RRM1, RRM2, RTCB, RUFY1, RUVBL1, RUVBL2, S100A10, S100A11, S100A13, S100A6, SAE1, SART3, SCARB2, SCD, SCP2, SCRIB, SCRN1, SEC22B, SEC31A, SELENBP1, SERPINB6, SERPINH1, SET, SF1, SF3A1, SF3B1, SFN, SH3GL3, SHTN1, SLC12A2, SLC25A13, SLC25A24, SLC25A5, SLC2A1, SLC3A2, SND1, SNX2, SOD1, SORD, SORT1, SOWAHD, SPTAN1, SRP54, SRP72, SRSF3, SSB, SSR3, SSRP1, ST13, STARD10, STAT1, STIP1, STMN2, STPG4, STRN3, STT3A, STT3B, STUB1, STX6, STX7, SUB1, SUCLG2, SYNCRIP, SYNGR2, TAF15, TAGLN2, TALDO1, TBCA, TBCB, TCP1, TEX30, TFRC, TIMM44, TIPRL, TKT, TMED10, TMED9, TMEM109, TMEM43, TNPO1, TOLLIP, TOMM34, TPD52, TPD52L2, TPI1, TPM1, TPM3, TPM4, TPT1, TRAP1, TRIM25, TRIM28, TRIP6, TSFM, TSLIG3A, TSN, TST, TTBK2, TUBA1A, TUBA1C, TUBA4A, TUBA4B, TUBB, TUBB1, TUBB4B, TUFM, TWF1, TXN, TXNDC5, UBA1, UBE2K, UBE2L3, UBFD1, UBQLN4, UGDH, UGGT1, UMPS, UPF1, UQCR10, UQCRB, UQCRC1, UQCRFS1, UQCRH, USP14, USP7, VAMP2, VAPA, VAPB, VASP, VCL, VCP, VDAC1, VDAC3, VPS26A, VPS29, VPS35, VPS45, WARS1, XPO1, XPO5, XRCC5, XRCC6, YARS1, YJEFN3, YWHAB, YWHAE, YWHAG, YWHAH, YWHAQ, YWHAZ, ZC3H11A, ZMPSTE24, ZNF607
Column: ncomms3175-s2.xlsx-Cytosol-Unnamed_4
Caption: Supplementary Data 1Proteins identified and quantified in MCF7 and LCC cytosolic and DNA binding fractions with or without 4-OHT treatment

Genes (228): ABCC11, ACIN1, ACTA2, ACTBL2, ACTR1A, ACTR3, AHNAK, ALDOA, ALYREF, ANXA2, ANXA6, APEX1, API5, APOB, ARGLU1, ASXL1, BCLAF1, CALM2, CAPN1, CASP8, CDH23, CFL1, CFL2, CHD2, CIRBP, CKMT1A, CKMT1B, CLTA, CLTC, CNTNAP4, COPS9, CORO1B, CPNE3, CPSF1, CSRP1, DDX17, DDX23, DDX39A, DDX3X, DDX4, DDX42, DDX46, DDX5, DEK, DENR, DHX9, DKC1, DNMT1, DSP, DUOX1, EEF1A2, EEF2, EIF2S2, EIF4A3, ELF1, EZR, FBL, FEN1, FGB, FKBP3, FLNA, FLNB, FLNC, FRAS1, FUBP1, FUS, GAPDH, GLUD1, GNAS, GTF2I, H1-2, HADHB, HDAC1, HK1, HMGB1, HMGB2, HMGB3, HMGN1, HMGN2, HNRNPA0, HNRNPA1, HNRNPA2B1, HNRNPA3, HNRNPAB, HNRNPC, HNRNPCL1, HNRNPD, HNRNPDL, HNRNPK, HNRNPL, HNRNPM, HNRNPR, HNRNPU, HSD17B4, HSP90AA1, HSPA1A, HSPA1B, HSPA5, HSPA8, ILF3, JUP, KRT18, KRT19, KRT24, KRT75, KRT8, LASP1, LMNA, LMNB1, LMNB2, MATR3, MKI67, MORF4L1, MPG, MSH2, MSH6, MYL6B, NOLC1, NONO, NPM1, NUCLEOLIN, NUDT21, NUMA1, ORC4, PA2G4, PARP1, PDPN, PDS5A, PDS5B, PHF5A, PHF6, PIN4, PITHD1, PKP3, PLEC, PNN, POSTN, PPIB, PPP1CC, PRKDC, PRPF3, PRPF40A, PRPF6, PSMC6, PSPC1, PTBP1, PTBP3, QSER1, RAB9A, RAD50, RBBP7, RBM14, RBM25, RBMXL1, RBMXL2, RFC1, RNPS1, RPL10A, RPL19, RPL23A, RPL6, RPL8, RPL9, RPS16, RPS18, RPS19, RPS27, RPS27A, RPS3A, RPS4X, RPS6, RPS8, RPS9, RTCB, RTRAF, RUVBL2, S100A10, S100A13, S100A14, S100A6, SEPTIN9, SF3A1, SF3A3, SF3B2, SF3B3, SFPQ, SHMT2, SMARCC2, SMC1A, SMC3, SNRNP200, SNRNP70, SNRPA, SNRPD2, SNRPD3, SP100, SPTAN1, SPTBN2, SREK1, SRSF1, SRSF10, SRSF3, SRSF5, SRSF7, SRSF9, STRBP, SUB1, SYNCRIP, TAF15, TCERG1, TFAM, THOC7, THRAP3, TMA7, TOP1, TOP2B, TP53BP1, TPM1, TRA2A, TRA2B, TRPV5, UBTF, XRCC6, XRN2, ZC3H11A, ZC3H18, ZNF207, ZNF326
Column: ncomms3175-s2.xlsx-DNAb-Unnamed_4
Caption: Supplementary Data 1Proteins identified and quantified in MCF7 and LCC cytosolic and DNA binding fractions with or without 4-OHT treatment

Paper: PMC3759040
